Source: Rummagene, which extracts columns of genes from supplementary tables. Genes are given as human symbols even where the study used another organism, and not in the table's order.

Genes (21): CSF3R RUNX1 KIT CALR WT1 JAK2 EZH2 DNMT3A MPL SETBP1 NPM1 IDH1 FLT3 TP53 TET2 ASXL1 SF3B1 U2AF1 CEBPA IDH2 SRSF2
Column: cancers-11-02030.nxml--Gene
Caption: in the different tumour types [17,18,19,20]. These genes are listed in Table 1 and **Table 2**  Consensus Pathogenic Variant (CPV) list of the ComPerMed genes selected for screening in myeloid tumoursASXL1CALRCEBPACSF3RDNMT3AEZH2FLT3IDH1IDH2JAK2KITMPLNPM1RUNX1SETBP1SF3B1SRSF2TET2TP53U2AF1WT1

Paper: PMC6966529
